Source: Rummagene, which extracts columns of genes from supplementary tables. Genes are given as human symbols even where the study used another organism, and not in the table's order.

Genes (309): KIR2DL1, CADM1, RIPK1, CD83, JAG1, PTGER4, VSIR, ICOS, TGFB1, EPHA4, ADGRV1, FGFR2, WNT5B, TNFRSF14, PDGFD, JAG2, ESAM, CD177, MCHR1, CCL7, EFNA5, IL16, SIGLEC10, ANTXR1, FZD3, ACKR3, FAS, KIR2DL3, FGF9, KIR3DL1, DSG2, CD274, SLC7A1, TNF, CCL28, FAM3B, VIPR1, TNFSF8, OGN, EPHB4, SELL, SLAMF1, CCR3, OXTR, FZD2, ADGRG5, SCGB3A1, HEBP1, IDE, INSL3, CXCR3, CD47, SMO, PRLR, PTPRZ1, LRP1, PDGFRB, PTH2R, NTRK1, MRGPRX2, KL, VSTM1, CD86, CD70, SLC1A5, CXCR4, TGFA, DSC3, NOTCH2, APLN, IL15RA, C5AR2, C5AR1, CCL17, TNFRSF1A, CSF1, TEK, FGFR3, CXCR5, AXL, BST2, CKLF, CCR5, CXCL5, KLRG1, WNT1, CELSR2, CCL2, SEMA4C, EFNA3, GRIN2C, SEMA4G, TGFBR3, ADRB2, CD40LG, EPHB1, GAL, MRC1, CCR10, ALCAM, KITLG, ARF1, SEMA3A, FGFR1, CELSR3, HGF, TNFRSF4, CADM4, IL24, NECTIN1, CCL5, ACKR4, SIGLEC1, TNFRSF18, LDLR, CCR1, EPHA2, CCR4, TMEM219, BTC, AREG, PSAP, CD34, GPI, IGF2R, ANGPT4, SEMA7A, LGR4, LSR, CCL19, CSF3R, NOTCH1, XCL1, NPPC, PTPRK, SORL1, BAG6, LILRB2, SELPLG, CCL20, TNFSF13, EFNB2, P2RY6, KDR, PTN, CAMP, VEGFC, DSC1, HAVCR2, FPR1, CD96, ACKR1, DSC2, GHRL, MST1R, TNFRSF25, CXCL12, MS4A4A, NETO2, IL34, ADGRG3, CXCR1, EPHB2, CXCL9, FZD1, FLT3LG, ALOX5AP, CD209, SIRPG, NRG1, GLG1, PDCD1LG2, EFNB3, WNT7A, CD36, CD24, LTBR, CD58, ROR2, CCL23, SEMA4D, NOTCH4, MIF, HRH1, ADGRE5, MET, IGF1R, DLK1, FASLG, PLXND1, WNT3, CCR8, FZD8, IGFLR1, TNFRSF10D, ANGPT1, KLRC2, EGFR, EFNA4, SEMA3C, FGFR4, RARRES2, CXCL16, DAG1, NTRK2, SIRPA, MARCO, LTB, EFNB1, EPHA3, YARS1, ITGAL, CCL3, MRC2, NCR3LG1, CSF3, EPHA1, ENHO, LILRB4, CD44, KIR3DL2, CD80, PTPRS, TNFRSF9, CEACAM6, L1CAM, TNFRSF11A, PTH1R, CCL13, CCL15, TNFRSF17, CCR2, CD226, CNR2, NAMPT, RETN, VEGFA, TNFSF9, AIMP1, NECTIN2, CCL18, RSPO3, COLEC12, PDGFRA, WNT11, NCAM1, CCR7, ADM, NTF3, FPR3, DLL3, ROR1, FPR2, WNT5A, EPHB3, WNT4, VEGFB, CSF1R, CD38, SPN, APP, CCL14, NOTCH3, GRN, FZD4, CD244, KLRF1, GAS6, FAM3C, FZD5, TNFSF11, NECTIN3, C3AR1, SORT1, TNFSF10, RPS19, CCL8, CCL27, CCL4L2, TNFRSF1B, CLEC2D, SEMA3F, PDGFC, COPA, TIGIT, DPP4, CCL4, SELE, LILRB1, EPB41L1, KLRC1, DLL4, CXCR2, XCL2, PILRA, ADM2, TYRO3, EPHA7, ENTPD1, PLAUR, ASGR1, PGF, NPR1, CD22, FLT1, HBEGF, FLT4, TNFSF13B, KLRK1
Column: 41421_2021_353_MOESM7_ESM.xls-Sheet1-Unnamed_5
Caption: were performed separately for L-LEP patients and HC of the discovery cohort (Supplementary Table **S6**)  Supplementary Table S6

Genes (261): CXCL13, WNT7B, EPHA2, DLL1, CCL24, PTGIR, NAMPT, CXCL2, CD226, FLT4, LRP5, CD40, CCR5, GH1, FGFR1, TG, CD47, PDGFB, FGF7, EPHA1, TFRC, CSF1, HGF, TGFB1, NECTIN2, TNF, CXCR1, DPP4, TNFSF4, TNFRSF13C, PTN, MDK, GPR19, SEMA4A, CALCR, CD48, WNT1, EPHA4, CCR8, PDCD1, KLRB1, CCR4, EPOR, FCGR2A, CCL2, VEGFA, PTGER3, ADGRG5, WNT7A, CD52, EGFR, PROS1, CSF2, EPHA3, SIRPA, ADCYAP1, KIR2DL3, GDF11, CCR2, SAA1, CEACAM1, SEMA3E, SPN, CMKLR2, FFAR2, TNFRSF1B, CD55, HLA-F, APP, MET, CCL1, TNFRSF11B, MST1, FGFR4, CD70, LAIR1, TNFRSF13B, IGFL1, CXCL10, IL6, CD27, MIF, CD1D, DLL4, CCL7, TNFSF13, EPHB1, JAG1, EREG, LTA, ACKR3, XCR1, CXCL3, PYY, DSC1, ESAM, WNT3, HLA-DPA1, LGALS9, CCR6, TNFRSF1A, VSTM1, ADRB2, CTLA4, PODXL, NOTCH1, FZD6, IGFL2, VEGFD, CXCL8, ACKR2, CCL4L2, TNFSF11, HLA-DRB1, TNFSF15, HLA-G, EFNA5, CCR1, SELE, CD28, TNFRSF10B, PLXNB2, TNFSF12, CXCL1, NOTCH3, CCL22, EFNA1, FGF18, ADORA1, NOTCH4, KLRG2, NCR3, CCRL2, BMP8B, CCL4, ICOSLG, BMP2, HLA-C, CMKLR1, FPR3, CXADR, C5AR1, OXT, FAS, WNT4, TNFRSF17, EFNA3, CSF1R, TNFSF10, CD6, EPHB2, CD74, MERTK, IL15, FPR2, AXL, CADM1, GPR75, ANXA1, IGFL3, GHRH, KIT, ICAM3, EPHB6, DLL3, SCGB3A1, DSG2, CCL8, SELL, FLT3, ADORA3, KDR, TNFRSF8, WNT2B, ACKR1, IDE, CD72, COPA, TNFSF9, NRP2, HLA-B, FGFR2, ADORA2B, ICAM1, CD80, TNFSF18, ADM, PECAM1, DSG1, ADORA2A, PTPRC, NPPA, CDH1, CADM3, TNFSF14, CD160, PLXNC1, CD2, CD96, GRN, ERBB3, HLA-E, PGRMC2, LAMP1, IL13, ALOX5, PDGFRB, CXCL11, IGF1, EPHB3, IL1B, SPP1, GPR37, FZD7, CCR10, C3, APLNR, IL16, CD99, CD44, TBXA2R, CCL3, EFNB2, GPR42, TYRO3, SELP, HLA-DPB1, TNFRSF10C, FAM3C, PTHLH, WNT5A, ADGRL1, LILRA4, NPR1, EPHB4, LTBR, PMCH, C5, CCL21, TIMP1, NRG1, DSC2, CCR7, TIGIT, NRP1, TNFRSF10A, CXCL12, CXCR6, CXCR3, FLT1, BMP7, NOTCH2, PVR, TEK, ANGPT2, PDGFRA, CRTAM, CCL5, FZD9, NTRK1, FGF2
Column: 41421_2021_353_MOESM7_ESM.xls-Sheet1-Unnamed_11
Caption: were performed separately for L-LEP patients and HC of the discovery cohort (Supplementary Table **S6**)  Supplementary Table S6

Genes (277): CD38, CCR10, WNT5B, VSIR, FZD3, CCR2, EPHB2, CCL18, C5AR2, DAG1, DSC2, CD244, IGFLR1, DPP4, ACKR1, PTN, TNFRSF1B, CCL20, IDE, HRH1, TNF, LSR, CD83, TNFRSF9, TGFBR3, PLAUR, SIGLEC1, CEACAM6, IL15RA, NPPC, CD24, TNFSF10, NECTIN3, SIRPA, CD70, SEMA3C, ICOS, CCL5, VIPR1, WNT5A, CCL4L2, SEMA4G, PTGER4, VEGFC, HGF, NCR3LG1, FGF9, FPR2, MET, MS4A4A, CCL13, WNT7A, PGF, SELL, EFNA5, TNFSF13B, XCL2, CCL2, CD177, CELSR3, TNFRSF25, FAM3B, KL, CCR1, FLT4, NOTCH1, KLRK1, SORL1, WNT3, ALOX5AP, TNFRSF1A, DLL3, SEMA4C, COPA, FLT1, EPHB3, AXL, EFNA4, DSC1, OGN, CCL14, FZD4, FAM3C, JAG1, YARS1, TNFRSF10D, CXCR5, CD226, CCL3, SEMA3A, WNT1, PILRA, XCL1, CSF1R, CXCR3, CNR2, NCAM1, IL24, FZD5, KLRG1, MRC2, CXCL9, CD44, TMEM219, ALCAM, PDGFC, CSF1, PDGFRB, NPR1, NOTCH2, SLC7A1, VSTM1, OXTR, CXCL12, LTBR, CD47, ENHO, ADGRG3, PTH2R, EPHA4, CCR8, TNFSF9, LILRB1, CCR7, PLXND1, KLRC2, PTH1R, PDGFRA, ESAM, FLT3LG, FGFR1, KLRC1, CD34, CD80, C3AR1, ADM2, TIGIT, SEMA7A, FZD2, GRIN2C, PSAP, TNFSF8, CADM1, CAMP, MRGPRX2, CCL28, C5AR1, RARRES2, CXCR1, WNT11, IL34, PTPRZ1, CD36, CXCR2, EFNB1, CD58, P2RY6, EGFR, SLAMF1, PTPRK, EPHB4, DSG2, SELE, CD209, TNFSF13, DLL4, CCL8, CCL15, COLEC12, SIRPG, RPS19, KIR3DL2, FGFR4, SCGB3A1, GLG1, GAS6, TNFRSF4, HEBP1, MARCO, ADGRG5, PDCD1LG2, DSC3, SIGLEC10, ENTPD1, PDGFD, IGF1R, MCHR1, BTC, INSL3, KITLG, CCR4, TEK, PTPRS, EFNB3, LILRB2, KDR, JAG2, ROR2, SPN, CD274, TNFRSF17, NECTIN1, CXCR4, ANGPT4, SEMA3F, GRN, NOTCH3, FPR1, ADGRE5, NRG1, CCL23, VEGFA, TNFRSF18, RIPK1, TNFSF11, APLN, CXCL16, CELSR2, TYRO3, GHRL, FPR3, FGFR2, VEGFB, MRC1, CCL17, ADM, ROR1, LRP1, SELPLG, EPHB1, ANGPT1, CCL27, MIF, EFNB2, LTB, ANTXR1, HBEGF, CCL7, EPB41L1, MST1R, TGFB1, FAS, ASGR1, APP, EFNA3, BST2, CD96, AREG, CCL4, CCR5, NOTCH4, NECTIN2, CLEC2D, ACKR3, SORT1, NAMPT, PRLR, FASLG, EPHA3, LILRB4, ADRB2, KIR2DL3, TNFRSF14, NETO2, SMO, SEMA4D, TNFRSF11A, ITGAL, FZD1, SLC1A5, ACKR4, HAVCR2, CD22, CD86, LGR4, CCL19, CD40LG
Column: 41421_2021_353_MOESM7_ESM.xls-Sheet1-Unnamed_12
Caption: were performed separately for L-LEP patients and HC of the discovery cohort (Supplementary Table **S6**)  Supplementary Table S6

Genes (226): CD27, CCR3, CXCL2, TYRO3, TNFRSF10C, CXCL12, EFNA1, LAMP1, WNT7A, CD226, WNT7B, FCGR2A, CXCR1, SELL, TNFSF15, EPOR, CD80, PLD2, CXCL3, WNT1, DSC1, HLA-DPB1, PECAM1, PDGFB, WNT5A, CSF3, VSTM1, NECTIN2, CADM3, ICAM1, TNFRSF1B, BMP8B, ADORA1, DLL1, PVR, MDK, CD2, CD47, TIGIT, FGF17, NTF3, KLRG2, GPR37, IGFL1, C3, CLEC2B, IGF2, DSC2, PTN, CSF2, ICOSLG, L1CAM, CD72, CCR6, TNFRSF11B, CCR2, NTF4, FPR2, WNT4, CD28, EPHA4, CEACAM1, NOTCH1, VGF, ADGRL1, CCL22, ADORA2A, CCL5, CDH1, FPR3, EPHB1, TNFRSF13C, EPHB2, LGALS9, WNT3, CD99, PODXL, PGRMC2, IL1B, LRP5, CD74, APP, HLA-F, CCL4L2, CXCL10, ANGPT2, NPR1, IGF1, CXCR6, GPR75, GPR42, DSG1, HLA-B, CD1D, CCR10, TGFB3, HLA-A, HLA-DPA1, BTLA, BMP7, KIT, MIF, SELP, MERTK, SIRPA, DSG2, CCR5, C5, CD52, ADORA2B, CD6, FLT3, NRP2, NPR2, MET, DLK1, IGFL3, TG, PROS1, NRG1, CD40, SEMA4A, FGFR2, FZD6, CSF1R, CD44, PTGIR, NRP1, CD48, WNT2B, HGF, CCL2, TNFSF13, ANXA1, EREG, C5AR1, EPHB4, IDE, LGR4, CCR4, RSPO4, PDCD1, EPHB6, LRP6, CD55, TIMP1, SEMA3E, LTA, CCR1, KLRB1, SELE, EGFR, CCL24, VEGFA, PLXNC1, PTPRC, CCR8, GPR25, IL15, PLXNB1, ALOX5, FGF18, SPP1, CCL8, PPBP, TNFRSF10B, TFRC, ACKR3, IGFL2, HLA-C, TGFB1, CXCR3, CTLA4, TNF, ACKR2, SAA1, CCL1, ACKR1, NTRK1, TNFSF14, CSF1, CXCR2, PLXNB2, COPA, GRN, GRIN2A, ADRB2, NAMPT, KIR2DL3, FAS, CCL4, TNFRSF1A, CMKLR2, HLA-G, FFAR2, LILRA4, GDF11, CXCL8, TNFRSF8, CCRL2, TNFSF4, AXL, CRTAM, PTGER3, CD96, LTBR, EPHB3, NCR3, TNFSF9, DPP4, FLT1, CCL3, FGF1, CMKLR1, LAIR1, SPN, HLA-E, CCN6, FGFR3, CXCL1, TEK, IL13, ADORA3, CCR7, IL6, ERBB3
Column: 41421_2021_353_MOESM7_ESM.xls-Sheet1-Unnamed_18; 41421_2021_353_MOESM7_ESM.xls-Sheet1-Unnamed_25
Caption: were performed separately for L-LEP patients and HC of the discovery cohort (Supplementary Table **S6**)  Supplementary Table S6

Genes (237): ACKR1, FPR2, PTPRK, FLT3LG, LILRB2, HBEGF, MET, NOTCH1, IGF2R, WNT5A, ACKR4, ADRB2, EPHA1, CCL4L2, CLEC2D, BTC, EFNA5, EFNB2, CCL13, CCL17, KIR2DL1, KLRC2, SELE, TNFRSF4, SPN, EGFR, EPHA4, FZD5, VSTM1, FZD4, SIRPG, TNFSF8, CD44, ASGR1, GAL, ANTXR1, CCL3, MS4A4A, SMO, NETO2, MRC2, KIR2DL3, SEMA4C, CD58, NTF3, LRP1, BST2, AREG, FAS, CNR2, NECTIN1, PSAP, TYRO3, CCL8, L1CAM, CCR8, NAMPT, KIR3DL2, SEMA4D, TNF, WNT4, PDGFRB, GAS6, EPHA2, KLRF1, VEGFB, SEMA7A, CCR3, SIRPA, PDCD1LG2, COLEC12, KLRC1, NRG1, RETN, CCL2, LILRB1, NTRK1, TNFRSF1A, PLAUR, SELL, LILRB4, EPHB2, C5AR1, HEBP1, SORT1, CCL20, CCL28, CCR10, PLXND1, RARRES2, CXCL9, IGFLR1, LSR, LDLR, NCR3LG1, KIR3DL1, LTBR, TNFSF9, CSF3R, IGF1R, CCR2, CD177, CCL18, TMEM219, CXCR2, LGR4, ARF1, ITGAL, CD34, CADM1, CXCL16, GRN, PILRA, DLK1, HRH1, CCL19, CD22, MRC1, DAG1, EPB41L1, FGF9, BAG6, C3AR1, VSIR, TNFRSF14, ALOX5AP, NPPC, CSF3, CXCR4, ADGRG5, CD86, CCL23, YARS1, CSF1R, TNFRSF1B, SEMA3C, CKLF, CAMP, CD80, FGFR3, CD226, CD244, CCL4, TNFRSF9, CD70, AXL, ICOS, IL34, NTRK2, SLC7A1, TGFBR3, LTB, FGFR2, SIGLEC1, FASLG, CD38, NECTIN2, SIGLEC10, CXCR3, CCL5, CD40LG, KLRG1, CSF1, CD47, ENTPD1, CCL27, TIGIT, NOTCH2, HGF, RIPK1, FPR3, AIMP1, DSG2, GHRL, CCR5, DSC3, PGF, RSPO3, CCL14, ADGRV1, NECTIN3, SEMA3F, CXCR1, SORL1, CXCL5, APP, TEK, FZD1, TNFSF11, P2RY6, EPHA7, CCR4, HAVCR2, FPR1, TNFSF10, PTN, KLRK1, IDE, SELPLG, ADGRE5, FZD8, COPA, IL15RA, TNFRSF25, CD36, CXCL12, ANGPT1, ALCAM, C5AR2, RPS19, EFNB3, DPP4, KITLG, SEMA3A, CD274, EFNB1, MIF, CD83, ADGRG3, SLAMF1, PTGER4, FAM3B, GLG1, PTPRZ1, GPI, CCR1, DSC2, CADM4, FAM3C, TGFA, VEGFA, IL16, FLT1, TNFSF13B, KDR, CD96, SLC1A5
Column: 41421_2021_353_MOESM7_ESM.xls-Sheet1-Unnamed_19; 41421_2021_353_MOESM7_ESM.xls-Sheet1-Unnamed_26
Caption: were performed separately for L-LEP patients and HC of the discovery cohort (Supplementary Table **S6**)  Supplementary Table S6

Genes (784): HSP90AA1, PHLDA1, LUC7L3, RORA, PURA, AUP1, ZFP36, B2M, TUBB4B, COX7A2, ALDOA, CCRL2, RPL13A, POLR1H, S100A7, C1orf56, FKBP8, CXCL14, CAMK4, COMT, RNASET2, TMSB4X, RPL30, DUSP4, CACYBP, EHD4, PARP9, PSME2, RPL14, SLAMF7, GLUD1, TMA7, IL2RG, CSNK2B, TRA2B, RAB27A, PLAAT4, IGFBP7, PGLS, CHORDC1, ATP5MF, CCL3, MIF, BCL2, FCER1G, FXYD5, SET, CALML5, PPIA, TACSTD2, LGALS7, AHNAK, BATF, OXA1L, NAPA, ERH, RGS2, CCT4, FOSL2, RNF125, NCR3, NFKBIA, RPS15A, DDX24, OSBPL8, FAM89B, DNAJB6, CDV3, FLG2, APOBEC3G, RHOC, UBE2J1, IK, CD55, RPS27A, TIGIT, TAGLN2, RELB, MLF1, NFATC2, TNFRSF4, SBSN, CD99, MRPL23, TRPM4, ISG20, HMGN4, ARL6IP1, COX20, BAIAP2, GATA3, RBX1, GZMA, TGFB1, EIF1AX, HEXA, SEMA4D, SPRY2, VPS35, NDUFS6, PHLDA2, APOL6, VEGFB, GPNMB, CAPG, PTPRCAP, ACTB, TGFBR3, TXNIP, DNAJB4, ATP6V0C, EMCN, PPP1R35, FAM3C, HLA-DRB1, ASAH1, LGALS7B, HPGD, CD5, CCL4, HLA-B, ATP5PB, SRSF10, LYST, HLA-E, LIME1, MYADM, DPYSL2, CD59, GZMH, SF3B2, ATP5MC2, RGS10, IL7R, PABPC1, HECA, MAFF, LST1, SH3GLB1, ATP2B1, SH2D1A, RPS13, EEF2, RPSA, RPS3, RPL37A, YWHAB, DDX5, NME2, THBS1, SMG1, ANKRD49, ITM2C, RPLP0, CCL5, ZNF331, AHR, HSPE1, DSP, SLIRP, HNRNPH1, NUPR1, RPL32, CREM, S100A10, FAU, SERTAD1, TCOF1, EZR, NACA, PHF1, FTH1, RPN2, RPL38, PPP2R5C, MAF1, RCBTB2, RPL7, GPBP1, VMP1, DDIT4, AAK1, CXCL9, NDUFV1, HTATSF1, SRSF6, IGSF6, APOLD1, LYSET, MAP4, RPL4, CD9, HBB, SNX9, AHSA1, HMGB2, TNFAIP3, SF3A2, RPL18A, GBP4, COPZ1, PDE4A, UQCR10, GSTP1, SRP14, RPL23, S100A8, NDUFA7, RPL35, IFI6, CRIP2, PRP4K, CXCR4, KLRD1, EIF4B, TAF10, GAPDH, PLCB2, C19orf38, RBM38, PIM3, MT-ATP8, EIF5, RPS14, GBP5, NDUFA11, PLEC, JUND, FAS, PSME1, GZMB, MT-ATP6, DOK2, HLA-DRA, DUSP1, KLF2, EVI2B, RPL31, NBAS, ZAP70, SARAF, EPSTI1, COPE, ANKRD28, RARA, PCBP2, GLS, CNBP, RPL18, GIMAP7, P4HB, CHURC1, C2, TMED10, PHB2, CST7, EEF1A1, ARHGAP31, CD2, MT-ND5, KCNMA1, UBXN1, CYTIP, PSMA1, RPL11, LGALS1, BACC1, ATOX1, PYHIN1, HMGB1, TNFRSF25, CLEC2B, C12orf57, SAMD3, NDUFC2, FPR1, CDKN1A, FOS, KRT86, BST2, CD1A, MTDH, ATP5MK, TKT, RALA, RPL12, IKZF3, CDC42, ARGLU1, RPS11, DSG1, HLA-DPB1, FNIP2, IER5L, PFKFB3, TMSB10, RHBDD2, RBKS, EIF3J, TSPO, EEF1D, MYH9, LSP1, BTG2, HSPD1, FLG, SLC25A6, PEBP1, SPINT2, AMD1, IFIT3, PMF1, UBE2V1, YWHAQ, ATP5ME, MXD1, CST3, PGK1, WARS1, RPL27A, FAM133B, BRI3, GRN, IFIT1, CYBA, MT-ND4L, PSMD4, HNRNPA0, NDUFB8, CD3D, NFKB2, KLF4, YBX1, PKM, GBP1, SEPTIN11, PDE4D, LDHA, SPINK2, MORF4L2, GTF3A, ARPC5L, PPDPF, DHX36, IFITM3, CDC42SE2, RPS17, SOD1, RPL39, HLA-DQA1, PMAIP1, SRSF9, LY6E, ARID5A, CTSZ, PER1, MAP3K8, PPIF, GBP2, SNRPE, TENT5C, NDUFC1, LGMN, MT-ND3, SNRPG, SOCS3, ARPP19, RPS27, ARF5, RPL29, TPI1, NAA10, APOC1, CYTH4, EMP3, ARPC1B, PSMA2, LAMTOR5, NOP10, RPS5, ATP5PO, SENP6, MRPL33, NFKBIE, STAT1, HOPX, RPL13, H4C3, TIMP2, SRGN, ODC1, SEC61G, PHF20, PARL, CD3G, MNDA, SELPLG, IFI16, PTMS, LMNA, GPI, JAK1, CCL3L1, PET100, NIBAN1, ZFP36L2, RPL19, CLEC2D, TNFSF13B, RSRC2, RPS3A, FAM107B, GZMK, NSA2, IFNGR1, ADA2, SYTL1, HIGD2A, SAT1, TSC22D3, CSNK1D, VCP, RGS1, HLA-DQB2, BSG, MOB4, SLAMF1, CRIP1, BEX3, G3BP2, RPL37, RAB8B, DEDD2, CXCL10, GNB2, CGAS, INSIG1, UBALD2, RPL41, DAZAP2, STK17A, MVP, RBM3, GJA1, RPL17, RPS4Y1, FLT3LG, CD81, SYF2, NEDD8, ARF6, EIF3F, RPL34, CRYBG1, JUNB, CHAD, COMMD7, LRRFIP2, LYAR, CTSW, TCN2, AREG, RPS16, HSPA1B, RAB5C, ACADVL, PSMB9, SNRPB2, LUC7L2, HSPH1, IFI30, CMC1, MT-CO1, DDX3Y, CLDN1, EIF3L, FSCN1, CEBPB, SP100, RPS8, ARF1, NR4A3, HLA-DPA1, RACK1, ITM2A, PSAP, IFI44L, MT-ND1, NME1, CD82, MT-ND6, SLURP1, IER5, WTAP, CAPZA1, DMKN, HBEGF, SUB1, RPL6, EMP2, TMX4, CCR6, CD74, NELFE, RPS10, BCAS2, CSTA, MT-CO2, EEF1B2, CIRBP, AUTS2, CTNNBIP1, DNAJB1, MTSS1, S100A16, ALDH1A1, PRNP, NR4A2, PLP2, NKG7, RPL7A, ANXA2, ATP6V1F, TMBIM4, APOBEC3C, SPOCK2, CTSB, RPL8, ZFAND2A, KDSR, EML4, KRT5, CTSH, MT-CYB, SYNRG, NCF1, NFKBIZ, ADGRE5, PBXIP1, CDKN1B, RPL35A, NBPF15, MPP7, CD1C, IER3, SOD2, USPL1, IDS, COX4I1, RPS4X, SLFN5, KRTDAP, IFNG, MICOS10, CD3E, DDX3X, GNG11, SYPL1, MTHFD2, DNAJA1, TMBIM6, PHYH, HLA-C, BRD2, CD44, MT-CO3, RNF213, GNA15, RPS12, CD68, PSMB8, TYMP, CHMP5, FXYD7, CWF19L2, H3-3B, RPLP1, RGCC, HSPA6, NR1H2, RPL26, UPF2, TMEM50A, UBE2S, SDCBP, ARHGDIB, PFDN2, CCL4L2, RPL5, TRIM22, TOMM22, ATP5MC1, TNFRSF18, RAB24, CD63, FNBP4, APP, RPS24, PLK3, FOSB, DYNC1H1, PPP2R1A, CYB5R3, RBM8A, EMP1, APOE, RPS23, GLTP, FABP5, CRTAP, RPL21, SERPINB5, H2BC15, RPL36A, PLCG2, PARP14, VAMP5, BLOC1S1, ECH1, CTSD, NINJ1, RPS7, BCAP31, ZFP36L1, ALOX5AP, HNRNPU, ATP5F1E, SDF4, LAG3, ATP5F1B, TNFSF9, HLA-DRB5, RPS20, SYTL3, DSC3, TMCO1, TRAM1, GPR174, CKS2, PNPLA2, PTPN7, CCDC107, DYNLL2, GABARAP, ISG15, CHMP4A, CBX3, CD37, TMEM123, LAPTM5, LRRFIP1, SFN, TIMP1, GIMAP4, VCAN, LTB, BHLHE40, DAPL1, RNH1, NABP1, NDUFB1, YWHAE, XRCC6, MAN2B1, DEFB1, MDH2, CKLF, HADHA, KRT1, TUBA1A, SF3B6, MDM4, HLA-A, RPL28, POMP, HSP90AB1, AKR1A1, NCOR2, EIF4E, UBC, N4BP2L2, EIF5A, CLCA2, MAF, DRAP1, HLA-DMA, COMMD3, CLK1, RPL3, FURIN, ARPC4, FES, AQP3, ENO2, IFIT2, CD72, ATP1A1, MRPL52, SNU13, CAMK1D, CDC42SE1, PRDX1, JUP, GNAS, EMC10, PIM2, TCF25, NR4A1, TUBB, KRT2, RAB21, TRA2A, ANXA1, CST6, YPEL5, HSPA1A, TUBB2A, ELOVL1, NDUFA13, SLC2A3, VSTM2L, KLRB1, IDO1, VIM, NDUFA3, CCNI, HCST, RPS29, KLF6, OTOA, ITM2B, CITED2, PITHD1, CALM2, CD302, CSTB, TLE4, RPL10, RHOA, POLR2A, CLU, SLC7A5, CTSS, BCL3, PERP, SIAH2, IFI27, H1-10, MARCO, RNF19A, VMO1, IVNS1ABP, TIPARP, KRT17, DDX54, ICAM3, KRT10, CSRNP1, LGALS3, GLUL, TUBA1B, MT2A, SYNGR2, NR3C1, SRSF3, FLNA, EMD, BTF3, MX1, TPT1, KLF5, RBMS1, ATP5MJ, TCEAL4, NMD3, NEU1, ATP6AP2, UBB, DDX18, SQSTM1, RPS21, MRPL18, JMJD6, SLC38A2
Column: 41421_2021_353_MOESM4_ESM.xlsx-sheet1-Unnamed_1
Caption: no significant difference in Mac_LIPA of the L-LEP lesions (Fig. 3b, c; Supplementary Table **S3**)  Supplementary Table S3

Paper: PMC8748782 (part 2 of 2)
